Paper: PMC7604293
Source: Rummagene, which extracts columns of genes from supplementary tables. Genes are given as human symbols even where the study used another organism, and not in the table's order.

Column: Table_1.XLSX-Sheet1-Table_S1_Target_sites_used_in_this_study
Caption: sequence is available in Supplementary Figure S2. All target sequences can be found in **Supplementary Table S1**  Click here for additional data file
Genes (5): ANAPC15, FJX1, HGH1, PPP1R12C, VEGFA
